Paper: PMC11524710
Gene lists read by software from the paper's tables and supplementary files (Rummagene). Names were converted to human gene symbols, whatever the organism studied; row order is not kept.

Column: 1273099.f1.docx-2-Genes
Genes (16): CCL17 CCL19 CCL2 CCL21 CCL3 CCL4 CCR2 CXCL1 CXCL10 CXCL12 CXCL16 CXCL2 CXCL5 CXCL6 GAPDH IL6
